Paper: PMC12022397
Source: Rummagene, which extracts columns of genes from supplementary tables. Genes are given as human symbols even where the study used another organism, and not in the table's order.

Column: bmr.0188.f1.docx-0-Gene
Genes (5): GAPDH IL10 MRC1 RUNX2 SPP1
